Paper: PMC10710255
Source: Rummagene, which extracts columns of genes from supplementary tables. Genes are given as human symbols even where the study used another organism, and not in the table's order.

Column: copd-18-2867.nxml--Antigen
Caption: the chip but could not be detected in the TOPD group in this study (**Table 2**)  Expression of Autoantibodies Associated with COPD in This StudyELNCOL1A1COL2A1CL4A1ACANKRT18KRT19CD80CRYABB2M
Genes (9): COL2A1 B2M KRT18 CD80 ACAN ELN CRYAB KRT19 COL1A1
